Paper: PMC6584455
Gene lists read by software from the paper's tables and supplementary files (Rummagene). Names were converted to human gene symbols, whatever the organism studied; row order is not kept.

Column: mmc1.docx-1-Gene_Name
Caption: Supplementary material
Genes (73): AFAP1, APOBEC3B, ATAD3B, BAZ1B, BUB3, CAPRIN1, CEBPB, CEP170, CIT, COPG1, CPSF1, CPSF6, CPSF7, CTPS1, DDIT3, DDX20, DIDO1, EMSY, FIP1L1, FUS, GAS2L1, GATAD1, GNL3, HNRNPL, IQSEC1, IWS1, KANK2, KIF14, KIF7, KNSTRN, LEMD3, LMNA, LUC7L3, MAP4K4, MCM10, MECP2, MKI67, MOV10, MTCL1, NAV1, NAV2, NONO, NUP153, ORC1, PARP1, PHF12, PHLDB2, PKP4, PLEKHA5, POLDIP3, POLRMT, PPP1R12A, PPP2R5E, PRRC2A, PSPC1, PTPN14, RBM14, RBM6, RECQL4, RPL19, SFPQ, SLC39A7, SPAG5, SPICE1, SUGP2, TCF20, TRA2A, UBN1, VIRMA, WDR82, ZFR, ZNF326, ZNF638

Column: mmc1.docx-2-Gene
Caption: Supplementary material
Genes (174): ACIN1, ADAR, ADNP, AKAP8, ALYREF, ANLN, ASH2L, ATAD3B, AURKA, C1QBP, CABIN1, CALD1, CAPRIN1, CBX4, CBX5, CEBPB, CEP170, CHD4, CHERP, CHTOP, CIRBP, CIT, CPNE1, CSTF3, CTCF, CTNND1, DDX17, DDX28, DDX3X, DDX5, DHX9, DIDO1, DNAJC7, EFTUD2, EHMT1, ERH, ESCO2, FIP1L1, FUS, FYTTD1, GATAD1, GPX1, GRWD1, H1-10, H1-3, HADHB, HCFC1, HDAC1, HIRA, HNRNPA0, HNRNPA1, HNRNPA3, HNRNPC, HNRNPD, HNRNPF, HNRNPH1, HNRNPH2, HNRNPK, HNRNPL, HNRNPM, HNRNPR, HNRNPUL2, HSPA9, ILF3, IMMT, KDM1A, KDM5A, KHDRBS1, KIF18B, KIF20B, KMT2A, LMNA, MAP4, MAP7D1, MARK2, MARK3, MATR3, MCM3, MTA1, MTA2, MTCL1, NCOA5, NONO, NSD1, NUCLEOLIN, NUMA1, NUSAP1, PHC1, PHC2, PHF14, PLEKHA5, POLDIP3, POLR2A, POLR2D, POM121, PRC1, PRDM2, PRRC2A, PSPC1, RALY, RBBP4, RBM12B, RBM14, RBM15, RBM33, RBM6, RBMX, RBMXL1, RNF2, RPL13, RPL18A, RPL34, RPL5, RPL7L1, RPS11, RPS12, RPS19, RPS8, SAFB2, SCAF11, SF1, SF3A1, SF3B2, SF3B3, SFPQ, SIN3B, SLC25A5, SLC25A6, SLTM, SMARCC1, SMARCD1, SNRPB, SNRPD1, SNRPD2, SNRPD3, SNW1, SPAG5, SPEN, SPTY2D1, SRSF1, SRSF10, SRSF7, SRSF9, STAU1, SUPT5H, SUZ12, SYNCRIP, TADA3, THAP11, THOC1, THOC5, TJP2, TPX2, TRA2A, TRA2B, TRIM21, TRIM28, TSLIG3A, U2AF1, U2AF2, VEZF1, WDR33, WDR5, WTAP, XRN2, YEATS2, YLPM1, ZNF217, ZNF281, ZNF512B, ZNF638, ZNF664, ZNF768, ZZZ3
